Paper: PMC9396676
Gene lists read by software from the paper's tables and supplementary files (Rummagene). Names were converted to human gene symbols, whatever the organism studied; row order is not kept.

Column: tvst-11-8-10_s001.xlsx-Gene_Lists-AMD_Genes
Caption: drug they correlate with for AMD, each subtype and combined subtypes are available in **Supplementary Table S1**  Supplement 1
Genes (207): ABCA1, ABCA4, ABCG1, ACAD10, ACO1, ADAMTS9, ADIPOR1, AHR, AIFM1, AKT2, ANGPTL4, AOC3, APOC1, APOE, ARMS2, ARNT, ATF6B, ATP6AP2, B3GLCT, BMP4, BTBD16, C10orf88, C2, C3, C5, C9, CACNG3, CASP8, CCL24, CCN2, CCR2, CCR3, CD34, CD36, CD46, CD93, CETP, CFB, CFD, CFH, CFHR1, CFHR3, CFHR4, CFHR5, CFI, CFP, CLIC5, CLTC, COL10A1, COL1A2, COL8A1, CR2, CRYAB, CST3, CTRB1, CX3CL1, CX3CR1, CXCL1, CYP1A2, CYP46A1, DAPK3, DDR1, DICER1, DKK1, DMBT1, EFEMP1, ELN, ELOVL4, EPAS1, ERCC2, ERCC6, F3, FADS1, FAM53B, FBLN5, FCN2, FECH, FGG, FHL1, FILIP1L, FKBPL, FLT1, FPR1, FRK, FSHR, GAS6, GLB1, GLI2, GLI3, GSTZ1, GTF2H4, HMCN1, HMOX2, HP, HTATIP2, HTRA1, IER3, IGFBP7, IGFN1, IL27RA, IL33, INHBB, IREB2, ITGA9, KCNT2, KCTD10, KLF5, LAMP2, LGALS1, LHCGR, LIPC, LIPH, LOXL1, LRATD2, LRP6, MAPK8, MASP1, MBL2, MBP, MCUB, MFGE8, MMP3, MMP7, NCAM1, NECTIN2, NELFE, NLRP3, NOS2, NOTCH4, NQO1, NR1H3, NT5DC1, OGG1, OPTC, OR52B4, OSBP2, P2RX7, PADI2, PARK7, PCF11, PELI3, PKM, PLA2G12A, PLA2G1B, PLEKHA1, PLTP, POLR2B, POSTN, PPARGC1A, PRKAA1, PROK1, PRPH2, PSMD1, PTX3, RAB30, RAD51, RAD51B, RAX2, REST, RHO, RORA, RREB1, SCARB1, SELE, SELL, SELP, SERPINF1, SERPING1, SKI, SKIC2, SLC11A2, SLC16A8, SLC2A1, SLCO1B1, SMUG1, SNAI1, SOD2, SQSTM1, STON1-GTF2A1L, SUCNR1, SYN3, TDRP, TEAD4, TF, TFR2, TFRC, TGFB2, TGFBR1, THBS1, TIMP2, TIMP3, TLR3, TLR4, TNFRSF10A, TNFRSF1B, TNMD, TNXB, TOMM40, TRA2B, TRPC4, TYR, UBE3D, UNC93B1, VCL, VEGFA, VLDLR, WHR1

Column: tvst-11-8-10_s001.xlsx-Gene_Lists-Wet_AMD_Genes
Caption: drug they correlate with for AMD, each subtype and combined subtypes are available in **Supplementary Table S1**  Supplement 1
Genes (17): ARMS2, CFH, CXCL8, EDN1, FECH, HTRA1, ITGA9, NFE2L2, OGG1, PON1, RORA, SERPINF1, TGFB1, TLR2, TLR3, TNF, VEGFA

Column: tvst-11-8-10_s001.xlsx-Gene_Lists-Intermediate_AMD_Genes
Caption: drug they correlate with for AMD, each subtype and combined subtypes are available in **Supplementary Table S1**  Supplement 1
Genes (63): ABCA1, ABCG1, ACE, ADAMTS9, AKT2, APOE, APP, ARMS2, ARNT, BMP4, C2, C3, CCL2, CCR2, CFH, CRP, CXCL8, CYP2C19, DICER1, DKK1, EDN1, FLT1, GSTM1, GSTP1, GSTT1, HFE, HIF1A, HLA-DRB1, HMGB1, HTRA1, ICAM1, IL10, ITGA9, KCNT2, KDR, LIPC, MBL2, MDM2, MMP2, MMP7, MMP9, MTHFR, NCAM1, NFKB1, NLRP3, NOS3, OGG1, PELI3, POSTN, PTX3, RHO, SELL, SOD1, SUCNR1, TGFB1, TLR3, TLR4, TNF, TP53, VCL, VEGFA, VWF, XRCC1

Column: tvst-11-8-10_s001.xlsx-Gene_Lists-Dry_AMD_Genes
Caption: drug they correlate with for AMD, each subtype and combined subtypes are available in **Supplementary Table S1**  Supplement 1
Genes (27): ACE, AIFM1, ATP6AP2, BMP4, C3, CASP8, CD36, CFH, CX3CL1, EDN1, GAS6, HMCN1, HTRA1, IL17A, IL33, NLRP3, NOS2, NOS3, NQO1, OGG1, PARP1, PLTP, RORA, SERPINF1, SUCNR1, TNF, VEGFA

Column: tvst-11-8-10_s001.xlsx-Gene_Lists-Geographic_Atrophy_Genes
Caption: drug they correlate with for AMD, each subtype and combined subtypes are available in **Supplementary Table S1**  Supplement 1
Genes (62): ABCA4, AIFM1, APOE, ARMS2, ATP6AP2, BCL2, C1QTNF5, C2, C3, C9, CCL2, CFAP418, CFB, CFH, CFHR1, CFHR3, CFI, CFTR, CGAS, CRP, CX3CR1, CXCL8, CYP46A1, DICER1, GSTM1, GSTM3, GSTM5, GSTP1, GSTT1, HFE, HIF1A, HTRA1, HTT, IL1B, KIF11, LOXL1, MBP, MT2A, MTHFR, MUTYH, MYD88, NLRP3, NOS3, OGG1, PARP1, PINK1, PKM, PON1, PSEN1, ROBO1, RORA, SERPINF1, SLC11A2, SMN1, SMUG1, SOD2, TFR2, TGFB1, TIMP3, TLR3, UNG, VEGFA

Column: tvst-11-8-10_s002.xlsx-Note_analysis1-shared_name
Caption: in Table 2. The drugs and the category they relate to are available in **Supplementary Table S2**  Supplement 2
Genes (145): ABCA1, ABCG1, ACE, ADIPOQ, ADIPOR1, AGER, AHR, AIFM1, AKT2, ANGPTL2, ANGPTL4, APOE, APP, ARNT, ATXN7, BCL2, BTBD16, C3, C5, CASP8, CCL2, CCL24, CCN2, CD34, CD36, CETP, CFB, CFD, CFH, CFTR, COL1A2, COL8A1, CP, CR2, CRP, CRYAB, CST3, CX3CL1, CX3CR1, CXCL1, CXCL8, CXCR5, CYP1A2, CYP2C19, DAPK3, DICER1, DKK1, EDN1, EPAS1, F3, FILIP1L, FLT1, GAS6, GLB1, GSTM1, GSTM3, GSTP1, GSTT1, GSTZ1, HIF1A, HLA-DQB1, HMGB1, HMOX1, HP, HTATIP2, ICAM1, IER3, IGF1R, IGFBP7, IL10, IL17A, IL18, IL1B, IL27RA, KDR, KIF11, LGALS1, MAPK1, MAPK3, MAPK8, MBL2, MBP, MDM2, MMP2, MMP3, MMP7, MMP9, MTHFR, MTOR, MYD88, NFE2L2, NFKB1, NLRP3, NOS2, NOS3, NQO1, NR1H3, NR3C1, OGG1, PARK7, PARP1, PINK1, PKM, PON1, POSTN, PPARA, PPARG, PPARGC1A, PRKAA1, PROM1, PTEN, RAD51, SCARB1, SELE, SELL, SELP, SERPINF1, SIRT1, SLC11A2, SLC2A1, SLCO1B1, SNAI1, SOD1, SOD2, SQSTM1, STAT3, TF, TFRC, TGFB1, TGFB2, TGFBR1, THBS1, TIMP2, TJP1, TLR2, TLR3, TLR4, TNF, TNFRSF10A, TNFRSF1B, TP53, TYR, VEGFA, VWF, XRCC1
